Paper: PMC11458826
Source: Rummagene, which extracts columns of genes from supplementary tables. Genes are given as human symbols even where the study used another organism, and not in the table's order.

Column: v1.xml-Table_1-Gene
Genes (6): MYH1, MYH2, MYH4, MYH6, MYH7, MYH7B
